Paper: PMC12626421 (part 4 of 8)
Gene lists read by software from the paper's tables and supplementary files (Rummagene). Names were converted to human gene symbols, whatever the organism studied; row order is not kept.

Column: elife-107718-supp1.xlsx-Cl_1_5-symbol
Genes (2240): DDR2 LBR PGBD3 AGO3 SOD2 NPHP4 PHB1 SF3A1 SSR3 FERMT2 MMUT CDK11B MSH4 SLC46A3 CDC50A TBC1D10B MACROH2A1 CS DIRAS2 ENY2 SPATA4 SYT11 FLOT2 NCAPD2 CHRNA4 DOCK9 RBM8A EPS8L1 MAPK11 RANBP10 RAB5A ATP6V1B2 DUSP14 CFAP107 KIF3B ZDHHC2 RPLP1 TPGS1 TSPAN9 KIF2A COPS6 MACF1 UBE2V1 MCC LMNA LRRC47 OPLAH TRAF2 MANF SPCS3 STT3A NUDC SSR1 GCN1 TENT5C GPATCH1 TTC17 FGFRL1 UBE2G2 GMPS SCAPER LTA4H SEC61B MAP3K7 ADH5 GBE1 FXR2 BBS4 GATM SRGAP1 HNRNPUL1 PCSK1 CORO1B BNIPL PHF10 FABP3 C8orf82 CSNK2B UTP14A SF1 RPS15A GNB5 C10orf53 KMT5A SPTLC1 SIK2 CFAP61 ABCA1 PSMC6 STK4 SDHD OTOF ZMYND11 CATIP RAD54L2 CCDC191 DBNL GSK3B CHL1 ARHGAP15 MAP3K3 RBPMS CSDE1 DNLZ TAGLN3 MRPS16 NUDCD3 FKBP8 GRIN1 SFXN1 ACTR3 DAB2IP EFHC1 DIXDC1 CALU RCN2 SLC2A13 SMARCD1 SMIM14 MYL1 ALDH6A1 RSPH4A PIGT DHX9 YIPF3 SH3KBP1 APAF1 CCT5 VPS28 VPS45 SCGN PSMB7 UCHL3 EPN2 IFT172 STK24 LIN37 FAM135A SYNJ1 DNAAF4 RNF40 EIF4A3 PTPDC1 RFC4 MTIF2 CD63 IMPA2 RASSF1 CCDC57 MIMS1 PDHB MORN5 HYDIN REV1 MEIG1 PPP1CA KIF26A RRS1 TRAF6 ARF5 API5 FAN1 HIP1 RIBC2 KLKB1 MT-CO2 ASPSCR1 APP CNNM2 ARL2BP SPAG6 CLUH THOP1 FARP2 YIPF4 DPYSL3 CAPZA2 RBBP7 GCC1 FOXJ2 CBX3 RILPL1 OGT PGGHG TRAF5 CFAP95 SAXO1 BTRC CCDC157 DNAI1 CAV3 DTNA FKBP4 EFHC2 DICER1 PRDX2 FBXO10 CFAP184 HSP90B1 LEF1 CFAP91 ME1 GPX4 PAPSS2 RABL2A PDHX PRC1 CCT6A STPG4 ELMO2 MINDY1 COQ5 FBF1 HNRNPDL CAPSL ERCC4 MTAP LASP1 CEP19 GTPBP1 PMM2 HINT2 UNC50 USP14 SEC23A PLEKHM3 KCND1 ERBB4 MAEA CFAP54 GAR1 STT3B DLG2 PHAX CWC15 VBP1 TRMT1L USP5 DOT1L YTHDC1 DAXX PICK1 SGTB CEP95 NWD2 NNT SPCS1 CEP43 CSNK2A1 ZC3H12C PCDH11Y NDRG1 SPECC1L U2AF1 UNC5D DNAL1 ARFGAP2 BLTP2 PI4KA DLD LZTFL1 DNAAF11 CSNK1A1 STRIP1 UBB TPM1 UNG SAP18 CBX1 ONECUT1 DCDC2 CIMAP2 TBC1D15 RAB8A RPS11 KPNA4 TXNDC9 ARPC3 IFT57 PSMD1 HMGB2 CPED1 ARL8B PNPLA7 ERH FMNL2 PSMD14 CAP1 OMA1 VPS13C DCP1A PRKAR2A UBE2B KCNN2 FAM227B CHD4 NPHP1 RAB2A RPL22 PCDHB10 ATP6V1E1 GNG7 GTF2B MCM6 TBC1D19 SMC3 ELAVL4 MARK3 BRD3 CFAP65 KDM3A DPYSL5 ANKMY2 MAP4K5 CFAP53 GRAMD1B SMARCA1 DDX20 DYNC2H1 WDR93 CDC5L DRC3 RASGRF1 SEC11C CFAP206 PAFAH1B1 CAPN3 CHMP2A LRRC4B SET WAPL ASNSD1 CCDC146 TRIO SMG6 AK9 GCLM MAP3K11 LTN1 DDX5 RSPH14 HSPG2 RAB21 CCDC83 LRRC71 MICOS10 TRHDE PTPRS FBXW11 ATP6V1D PKN2 HSPA8 NBEAL1 DYNLT4 GPI MOV10L1 MAP2K6 CC2D1A SNRPB GLRA3 CFAP43 PAK1 STK38L TPI1 CCDC148 LRRC45 NEK8 DDX46 NIPSNAP1 SPCS2 MLX AGBL2 GRAP C1QTNF3 MYG1 DAZAP1 PSD3 ENKUR TBCA MAPRE1 EMC3 UBE2U AMD1 UBTD2 RWDD4 SRSF1 ANK3 KIF1A CFAP157 EIF5AL1 AGBL5 ANKRD27 CALML3 CROCC PRKCSH PARP2 POGK PPP1R3B SUGP1 COPS2 LOXHD1 DAGLB DLAT PPP2CA WDR83OS PDS5B FYN RGS7 RNF150 FBXO16 ARL16 CAMK2D GPR107 RPL18A MYCBP FMR1 DNM3 ZFR CLK4 CREB3L4 NALCN XPR1 RIMS2 BRSK2 RAB7A ABHD18 MAP3K5 MRPL28 ADA CHMP1B RAB28 EIF3D RPL36 SPAG8 COPB1 TTC38 SDHA PRKG1 CNTN2 TTC21B FAF1 NCAPH IFT80 TMPRSS2 TBC1D30 RPGRIP1L SLC30A9 TSPAN17 CCDC39 AGTPBP1 ZDHHC3 TXN HPRT1 LLGL2 MAT1A TARS1 PCCB SNRNP200 MCFD2 CCDC93 MFAP1 ATAD3B GART COPB2 NICN1 DYNLT5 CARHSP1 FBXL13 SLC15A2 TSTD1 CAPN9 CFAP276 IQCB1 EXOC1 TMED2 NFX1 ACSL4 NUP205 HPGDS PIK3R1 CFAP221 TEKT4 SCYL2 TMED7 RPS13 TIMCC NUP50 SLC25A11 PTPN23 TMEM115 STIM1 YTHDF2 MIB1 MED11 GSTM4 CDC37 CDKL1 UNC80 GAS2L1 PSMC3 TIPE1 REEP5 MRPS35 CLPTM1 PCDH9 PIM1 LRRC24 TOMM40 UBE2D2 RPLP2 L2HGDH OXCT1 TXNDC11 GGA1 SECISBP2L DPP6 CHD9 CEP128 GRAMD1A ELOVL3 UBE3B MTRFR ST7 RSPH6A BEST1 TM9SF3 INTS6L POR PRPF19 PRDX3 MAPK10 RPS10 RPS21 EEF1G PLAA ITGA8 SLU7 ATP6V0B MIEN1 TH SRPRB PPP3CA SUGT1 COPZ1 EXD2 H2AC1 UBXN4 WDR86 BCKDHB SYMPK LRRC56 YPEL5 VCL VAPA CAV1 SSRP1 UFC1 EXOC2 AGPAT4 AP2M1 ARFGEF2 AP2A2 MT-ND4 TCHP ACTG1 BANF1 SPAST RPL27A PCDHGA10 RMND1 NSF NARS1 TUBA4A P2RX4 EIF3E WDR54 TTC29 ODC1 RAD50 FABP7 CERT1 PCK1 CYB5A EIF4E1B ARL6 ACTB KIF15 CFAP100 HCN1 MLF1 AFG1L ATP10B KDM8 TBCEL CLINT1 RPS20 SEC24C PRSS12 CTPS1 EGFLAM LRBA CACNA2D3 CHMP5 RPS8 TEKT3 CHMP1A TRIP11 CYC1 TUB DYNLRB2 DRC9 PIGP KYAT3 RNF11 DLEC1 PREP CASP8 BRAP PPP1R12B KDELR2 RANBP3 SCLT1 RMDN1 SH3BGRL3 HYPK SAXO2 GPC6 BTF3 PURA TMF1 DNAJA1 CHERP GLIPR2 EIF3A CCNK MYL9 ALG11 CCDC77 TMEM184C NDUFAF3 HEATR5B RPUSD2 B4GALT3 KRTCAP2 SNAP25 PPIL6 NOL10 NOP16 SLC9B2 CASP7 HADHA CAMKK1 RRP9 GLIPR1L1 TLK1 LIN9 ANKEF1 WDR88 DSCAM RPSA LRRC63 TUBA1A CNOT1 SLC39A7 H2AC20 NDUFS1 CYFIP2 MYH11 SLC30A2 RFC1 ELAPOR2 SNRPD3 NOTCH2 FAF2 TMBIM1 NDUFV1 WNK1 TBC1D14 PSENEN APMAP SIDT1 DHX8 RCC1 RPS16 RGS5 ETF1 CFAP77 EDF1 CNBP ATP6V1H BKGD XKR6 GCC2 GTF2F2 TRA2B SSR2 ACSS2 RBSN RUVBL2 CYTH1 CCDC25 IMP4 RECQL5 SUPT6H CAMSAP1 ISOC1 PTPRN2 PKD2L1 NME8 PIK3C3 ZMYND12 IFT122 CEP135 RPL17 MYO6 RPS4Y1 COQ2 PA2G4 HSPA9 SCAP SPEF2 HERPUD1 TRPM2 SDSL XRN2 CD9 UBC PIWIL1 ACTR1A ODAD3 RPS17 DIP2A CTDNEP1 ZFPL1 MSN RTF1 EIF4G2 SMARCA5 RBX1 CFL1 ATP11B FTSJ3 HSD17B10 PHKG1 DGKQ RUVBL1 EMC1 MIF VPS37C AHCYL2 PTBP1 COL5A2 CDK12 FBXL2 ROGDI CWF19L2 RAB8B DNAAF3 ALDH3B1 WDR19 UBE2N CRKL RYR2 SYK SRC SMAD4 ULK2 TTBK1 PFDN6 ARF6 SPEF1 GPR158 RUSF1 RUNDC1 TRA2A CREBBP SNRK RPL9 MEF2A PDIA3 TUBE1 TOGARAM1 DNAJC1 DCLK3 MT-ND5 RBBP5 FAM221A HYLS1 DAW1 RAC2 ZNF207 TTC6 SGSM1 MYL6B RASSF8 PRKAR1B CLCA4 GDI1 TRAF4 CDC42 WDR47 TMEM14C SBF2 CPNE2 RALGAPA1 KCNAB2 PSMD12 CDK18 VMP1 PSMD13 TRPM7 SNRPF NACA CCDC13 KIFAP3 DTHD1 NEURL1B RPS12 DDX6 HSPA4L ANO8 SEPTIN7 DVL2 CLIC4 PLK4 OSBPL9 AKAP17A DIS3L2 ELOVL4 EXOSC7 RPL27 PDIA5 ABCG2 KDM5D SORT1 HSPA5 SRRT DCTN3 SNRPC PLK1 RBM25 ARHGAP8 CNP PRXL2C CIMAP1A NME2 TLE3 DRC11 PPFIA2 PRKAA2 RAB3C MAN2A1 CMPK1 TTLL8 SCO1 EIF4G3 RAB6A LRGUK TPD52L2 TUBB4B UTP20 IDH2 SLC2A3 DNAI4 CUL1 ATP10A TUBA1C MAPKBP1 LSM1 WWOX AQR DYSF DNM1 KDM1B RPLP0 CPPED1 KDM2B RBM39 CCDC81 NCOA5 PGM1 PCDH11X MNS1 CCDC170 LSM14A TSPOAP1 RSPH10B2 TRPT1 VDAC1 NEK7 EMC4 DDX23 IFT74 SNX32 FAM47E UBL5 KIF6 HTATIP2 ANK2 FBXO8 GNPNAT1 TMEM258 UBE2G1 PRKCA MIIP ACAT1 CFAP161 COPS7B CHCHD7 MTA3 TEKT1 BTBD10 ZNRD2 EIF3K GLG1 STXBP5 RPL12 NME5 CERS2 CRISP2 PRKACA LUC7L ZNF333 HEXB RPS6KB2 LDHA NUCB1 MMAB METTL6 ABI2 SLC4A11 BRD7 GLUD1 ENO1 CLXN STIP1 ZSWIM8 DBI EWSR1 KIF1B PRKCE RPN1 NAP1L1 SF3B6 RPL28 ILK PLEKHB2 MAPK15 RPL23A DYNC1H1 CIMIP1 RSPH9 OSBP2 CFAP96 CFAP57 HK2 ASH1L YKT6 OXA1L NAV2 CFAP300 ADSL ZNF226 CFAP126 CDV3 TAF1 CLSTN1 CREB3L1 MEAF6 USP2 UBL3 NUB1 TIGD6 TMPRSS9 TXLNA BCL11A C1orf50 VTI1A KATNA1 SPTBN1 SNTB1 PRPF38A RPL21 TWF1 RPS3 TXNDC17 TOP2A MARK2 SYT14 RPL8 B3GLCT EIF3I ARL3 GOT1 KAT8 SDHB PARVB MNAT1 CPOX PCSK2 COL11A1 ZC2HC1A RAP1B GPATCH4 FTCD EPS15L1 STAM2 MMACHC RPS9 PITPNB CCDC88A CHID1 RPL32 ARPP19 TMEM232 AK8 TUT7 MDN1 ATP5MC2 HELZ2 GPCPD1 LYPLA1 SLC18A2 GLIPR1 BSG VWA5A QSOX1 CHMP4A DNAL4 SPAG1 FARS2 KIF27 CPSF3 THOC1 LRRC23 MED19 SF3A3 RPS19 DNAJC8 MAP3K12 SYT15 SDCBP DYNC2I1 XIAP HPCAL1 LIN54 POLA1 CEP290 OSTF1 IKBKE COQ9 HSPD1 IFT43 TSFM NSA2 HDHD5 MRPS25 MAP3K19 DGKI TTLL1 XIRP2 CBY1 CANX RIIAD1 ABL1 PHACTR4 WDR46 WDR45B TIA1 RPL11 RCCD1 CWC27 SIN3A NOG PSMB1 SVOP KIF17 XRRA1 GNG12 TMEM38B JADE1 H4C1 CEP89 GNAL TM2D2 RPN2 SLC38A11 PTPN4 SEC31A MOK NDUFA2 GLUL PYGM AGAP3 CCNQ NKAP CELF2 BRF1 RAB1A YIF1B GNAQ DENND5B MARCHF5 IMPDH1 ODAD4 CCDC33 SNX27 SYDE2 SPTAN1 ARMC9 UBE2Z GALR2 SMYD1 EIF3F NCOR1 LRP4 CXXC1 UBAC1 VPS13B PPP2R3A CASP3 NDUFB9 ENKD1 KCNH5 SPON1 TEKT2 LIMS1 RPL19 CALCR CADPS WASL PSMC5 TMED10 CC2D2A CIMIP6 MROH1 GABRB3 ZW10 ZNF346 SPAG17 NDUFA9 USP32 AHI1 SNRPD2 DHRS12 PNKP RP2 CERK GGT1 LARP1B MRC1 GRIN3A MRPL46 SKP1 ZMYND8 CFAP20 THOC2 KHNYN IFT52 CACTIN BCAT1 ADAMTSL3 ZRANB2 BAK1 ARMC2 MRPL12 H3-3A ZMPSTE24 SLMAP DYRK2 BOP1 ALDH2 CSNK1G1 SF3B3 ZMYM2 RAC1 ECE2 RCN1 AP1M1 SSNA1 IAH1 TCP11L1 KAT2B UNC13B NEMF GPD1 PPFIBP1 MAN2C1 SYT9 KIF5B PDPK1 AKT3 CCAR1 DISP1 CUL3 OSBPL2 BCL2L1 WDFY3 MYO7A IGHMBP2 DNAJC3 TRPA1 KHSRP LRTOMT GLRA2 SELENOT SPATA6 SDAD1 EEF1B2 CCDC40 SART1 HTT RBM10 TNIK P4HB AK7 KMT2C FAM32A CYLD WDTC1 SELENOM PLSCR1 GNAO1 COA6 SF3B2 MPDZ STK39 BUD31 AK5 SETMAR SMARCA4 MAP3K1 PBRM1 NDUFB5 UBR3 MORC2 ANKAR OSCP1 EIF4EBP3 THG1L ERP29 HMG20A AMPD2 TRPC6 DERL2 PGLYRP2 ABCC2 RIC1 MORN1 CPNE9 ABHD12 DNAJC11 NVL DNAH9 GTF3C5 ADD1 DNAAF9 IFT20 CASK TRIP12 RAB39B SVIL MPP2 ZDHHC7 ABCE1 CKAP5 MINDY4 KARS1 KIAA0319 PFDN4 FAT1 TBPL1 OSBPL1A CHD1 MTSS2 WBP2 NUBP2 MOB3A VWA3A HUWE1 NTMT1 CYB561 NFIX EPB41 SEL1L3 KIF19 ADARB2 MTHFD1 UFL1 LZIC FRG1 FAM13A USP3 NEK11 IWS1 CTNNB1 CFAP58 HEATR4 GRIK2 DESI2 PLCE1 LEPROT TM9SF4 XPA DNAJC25 SHANK3 PRKCI CCT2 RPS3A AGO1 SF3B1 ATP5PO SART3 NOP56 TMED4 ANKRD16 HSD17B12 ATP6V0D1 MGST3 TM2D1 OTUD5 NDUFA12 A2ML1 PLAC8L1 LCA5 SKI MYEF2 FRYL RSRC2 YWHAZ SEC61G NOXRED1 PITPNA RPL13 CPT2 ATP2B3 CFAP52 RECQL LETM1 DNAI2 MYL12B CALR LRRC59 BCHE E2F4 EIF1AX RPS25 KIAA0513 NMUR2 GMPPB PGM2 EXOC3 IPO5 MVP SPAG16 PFDN2 METTL14 SOAT1 ATG3 CXorf58 SYN2 DYNC1I1 SNX25 CELF5 DNA2 DNAH6 DRC1 CPNE5 ITSN1 BIRC6 RAN UPF3B PIBF1 PGLS RPL7 RRM1 NIPBL SAR1A GRPEL1 RPS5 MRPS5 NFAT5 FSCN1 QPRT MPPED1 NDUFA8 DMXL1 TUSC3 MDH1 FAU CACNB1 MFN1 SPEN TAOK1 SEPHS1 ZFAND5 RACK1 REEP6 ACSL3 COASY FZD4 CLIP1 RNF123 CHMP3 TOMM20 ERC1 SLC6A5 INPP5F SRGAP3 VDAC2 ROPN1L SAMD8 COX11 LONP1 IPO7 CDK5R1 RASL10B CNOT4 DNAH1 IVNS1ABP TRPM3 FKBP15 DNAJC2 GNAS SUCLA2 MSI2 NEK1 ARIH2 PELI2 AFDN IQCH PDCD10 SLC18A3 RPL13A UQCC1 MAT2A MRPS9 IQUB SEL1L BBS2 PI16 CCDC60 RALA TUFM VPS4A TMEM50B C2orf81 CBL PSMD3 RBBP6 COG5 SUZ12 ZYG11B XRN1 RPL23 ARCN1 DDX39B ACSS3 EIF1B TMEM222 FZD5 PPM1A UQCRFS1 CDIP1 BBS5 CCNG2 ESD KCTD21 TRAF1 SYT1 RPL3 C11orf65 BPTF DDRGK1 PSMA2 VPS18 CLTC SERP2 IFT56 TIGD7 STRN DOCK1 IFT81 RPL29 STXBP2 BBOF1 WDR35 STYXL1 KLC2 CTR9 CFAP45 DDX4 SCAMP1 DNAJA3 UQCRQ AP3D1 NME1 OGG1 SLC25A12 SLC7A1 C2CD3 GAPVD1 HSF1 SARNP ACAA2 CCDC124 PRPF8 MAP4K3 UBA52 SRP72 DYNLL1 PRPF38B CEP120 UBR4 SMC1A CAPN7 ARHGDIA POLR2A DNAJC21 AHCY COL11A2 RPL37A ATP2C1 HDLBP PPP4R3A PRPF6 CEP83 FBXW10 DUSP10 COL4A1 KIF3A EFCAB6 YWHAE FNBP1L BIN3 MORF4L1 FAXDC2 HECTD1 LIFR PCCA SF3A2 PRMT1 PIP4P2 WDR13 MYCBP2 WDR70 VTA1 DPYSL2 MCM5 KAT5 DNAJA4 ATP6V1G2 POLRMT HMCN1 CPAP MFN2 DRC2 ARIH1 PTS CCDC66 CTDSPL POC1A PRDX5 ARMC6 PDCD4 STK3 FLOT1 IMPA1 SLC12A9 TMEM231 TEX9 FUT8 MED6 TOP1 PELO ITGB1 HDAC2 GFM1 ATP6V1C1 CCT4 EXO1 ERCC6 PKD1L2 KATNIP RAF1 MT-CO1 CLASRP APBA1 HNRNPD PPFIA1 PLPBP SYAP1 TAF2 EGR1 ARPC5L CISD2 SYNE1 ETNK2 PSMB4 ATP8A1 TCTN3 PDE2A UBE2J2 KCNH7 LEMD3 SRP68 DAPK1 EIF2S3 ATP6V0C RAD23A CLIC1 ACTR10 MADD RPL39 CEP41 TSNAXIP1 SDHC COPA DYRK1A RABGAP1L WDR48 GTF2A2 DMD DNAJC27 POLR2B VCP NEDD8 DCDC1 TECR CETN3 CEP131 ARHGAP21 UNC5B ST13 CCDC42 RPS2 ZRANB1 ACAD9 PKD2 GMIP CNOT7 GOT2 FLAD1 NRXN1 RAB4A CNTRL STK36 PPME1 RAB11A ARMC3 VPS29 CALM2 PPP2R1A CEP78 TEP1 STK10 SRPRA TSGA10 PSMC4 CLSTN2 DUS2 TXNRD1 CCNL1 PTRH2 EIF3B INSR TRAPPC11 AARS1 RSBN1L DOHH GABARAP DRC7 METAP2 RPL38 RPL6 CORO1C SAXO4 TMEM107 PLD6 WDR44 CACNA2D2 ALKBH3 NDUFV2 RHOA CETN1 DNAJC7 TMEM138 CABCOCO1 TIGD1 U2SURP UQCRC1 CFAP299 MBLAC1 RTN1 KDM6A SETD2 ILKAP SIRT5 PIEZO1 KIFBP MACO1 LUC7L3 ADAM10 SLC25A30 NCAM1 LIAS NUCLEOLIN MYO15A DDX3X B9D2 HSP90AA1 ACTN1 GNA13 CFAP74 DNALI1 SPNS1 TTC16 NAA40 CHD6 STXBP1 RPL31 DOC2B NUDT18 DST DDX21 KHDRBS2 DZANK1 CTSD MT-ND2 HNRNPF SPATA17 TMEM33 CCT7 MRAS SOX2 ESPN SYNGR2 ATP6V1A LAMA1 GTPBP4 ADAM23 ATP5MG PGK1 RXRA RAD21 IFT140 BTBD2 DNAAF1 SUPT5H VPS35 GNB4 DNAI3 METTL25 DDX17 BMS1 ZBBX AK1 NKX2-4 BBS7 CCDC180 SLC40A1 UBE4A DYM EPC1 NUDCD1 VWA3B SUCLG2 EIF3H PIP4K2B NSD1 AFG3L2 TP63 EIF5 EEF2K TAF13 PRXL2B TBC1D13 PAF1 MAP1LC3C SCYL1 EHD4 ACAP2 AGO2 FLII ZNF878 INPP5A NISCH NRBP2 MSI1 BBS1 CCNY SGSM3 SEPTIN11 U2AF2 COX5A PSMD4 RYK VAMP1 PARP3 PAFAH1B3 EFCAB11 ATP5F1A CELF4 DRC5 TMEM67 DHX38 SLC4A10 PAM16 EMC2 GEMIN5 USP20 ARVCF ABCC1 AGPAT5 PAM TPRG1 WDR81 GRIK3 EPB41L3 CHORDC1 UBA1 TENT5D PHKB RNASEH1 TMEM216 CUX1 ITGA5 UCHL5 NDUFS4 PDXK EIF3M TARDBP ACADL RAB11FIP3 GID4 TP53BP2 PLCB4 TTI1 RPS23 BCL7A USP6NL CYCS ASF1B NDUFS5 PTK7 PPEF1 ENPP6 CLTA DNAJB11 PPP2R2A NAA20 PLCXD3 AQP4 DNAAF2 UBE2M RIGI CCDC112 GRK3 RBM22 CSK ACER3 ACTR2 RPS28 GK PGRMC2 COL24A1 HNRNPL SEC13 SMARCC2 TPR SMC4 SRSF6 PCK2 FGFR1OP2 LRRFIP2 TEX2 ASL SMARCB1 RBCK1 PFDN5 SLC38A10 SELENOF EIF3C EEF1A1 POLG CYB5R3 RBM4 KNDC1 NEO1 TRAM1 MGAT5 CFAP410 DNAH7 RPS7 AGAP1 TPGS2 XBP1 GYG2 PIH1D2 IGFALS NOMO2 LARS1 GRK6 NOP10 PHF7 ATIC RARS2 ISCU CTNNBL1 DNAH17 NCSTN BSDC1 MRC2 DNAH5 QDPR PPP3R1 FKBP2 ARHGAP44 EIF4G1 CPNE8 DENND11 FBN2 DUSP6 RNF14 ADGRL3 TENM2 LMAN1 ZBED8 EFCAB5 CFAP210 HTR1A PAK3 EML1 TENT4A FLACC1 RPL24 NUP210 DIP2C NUDT9 CSNK1G2 RPS15 CCDC63 AP3B2 NF1 POLH DCC RBM17 LRRIQ3 TOB2 DGKB MYOF CFAP263 NDUFB8 DAD1 SPATS1 SLC60A1 TTN RBM18 STOM FHIP1A DNAJB13 EPRS1 CHP1 TRAP1 COX4I2 CBFB RIPOR2 KRR1 PRELID3B APEH EIF2S2 STUM PDCD11 NPR1 MTMR2 GRM3 JAG1 LPCAT1 CD151 CNOT6 SRPK3 ANKRD44 CASZ1 LIN7B EEFSEC RPL7A CAPN5 GFPT2 KCNH3 KCNMA1 PPIG CEP104 LRWD1 TLN1 CAMSAP2 TRAPPC8 SPG7 HELZ UPF1 TMEM129 TMEM147 TRAF3 SYP CDC42BPA BEST2 ZGPAT CFAP44 PTP4A1 RPL5 RSPH3 FKBP1B MAP3K2 CHAC1 PDE4D DDOST ACADS PPAT CHD2 POLR2K RPL26 SRSF4 CFAP251 DPY30 RAPGEF4 FGFR4 PCDH1 TAOK2 ATP5F1B GLT1D1 HSBP1 INO80 SF3B5 ANAPC4 HNRNPA2B1 AP1G1 MKS1 EIF4H PBX3 CACNA1H PAN3 CBR1 ZRSR2 ACE YBX2 CPE TXNRD2 DPP3 FNDC3A ODAD2 ING3 ACADVL ARRB2 UBE2I DCTN1 SRSF10 RPL18 PKM GHITM COPS3 ZNFX1 CYRIB FAM120B UBE2L3 RPS14 TKT UBQLN1 USP7 DRC4 BAP1 CHAT ACLY TMEM143 CYB5R4 CLPX ERLIN2 CFAP46 BAZ1B MYCBPAP ARF1 MCEE RPL36A AP1S2 AK2 CLK2 NPEPPS DDX1 RNF7 MORN3 CEP97 PRPS1 EIF5B FSIP1 PGD C22orf23 CEP112 GRIA1 TOMM70 DRC10 CACYBP LENG8 SFSWAP SUCLG1 ESS2 KCNH8 FHL3 SND1 RAE1 XRCC5 SLC12A5 MYO1E NFS1 COTL1 LCMT2 CHDH CFAP298 TPT1 NOSTRIN SLC5A7 MAP3K4 DHX58 OLA1 DYNLT1 SLC29A4 ALDH1L2 PACRG GPANK1 ABCB4 WDR49 CAMK4 DYNLT2B DNAH10 EIF5A KLHDC3 RNF31 PCYT2 TCP1 LRRC27 SLC35E1 ATP9B NCLN GORASP2 RSPH1 GPC4 FBXL16 STOML3 CRYL1 ALG1 YBX3 PABPC4 GANAB NUDT21 TPM3 SELENOW STX5 PRKDC TDRKH ANKRD17 TTC23L CARM1 CAND1 RARS1 RPL35A ATP6V1F NAA15 HMGB1 SNW1 TTLL9 YME1L1 FANCM MAGOHB UBE2D4 CFAP69 PSMD2 HM13 CTTN SNX2 EMC10 ETFB CA13 TBC1D31 MEIS2 PHTF2 KDM1A ANKUB1 HERC2 TXN2 CFAP70 RPL30 PRMT8 FHAD1 SUPT16H SNRNP70 SEPTIN4 OGDHL ENPP4 TTLL7 DTYMK KCNQ1 UBR5 DNAH3 PNN NME7 CPEB3 DYNC2LI1 GAPDH SPDEF NDUFA13 FTH1 SEC63 EDC4 GGT7 SRCAP CAPRIN1 SARAF ANAPC2 NAPEPLD HSPE1 PSMA4 SARM1 RNF217 PRP4K JPH3 CEP162 TMEM167A CELSR1 SUOX SYVN1 ELMOD3 MDH2 EPB41L2 FAM81A ELOC PPIB CCNT2 PTPN11 ATP1A1 TSPAN11 SPMIP7 LARP1 LRRCC1

Column: elife-107718-supp1.xlsx-Cl_2_0-symbol
Genes (1694): KIF1B SEL1L3 NSD1 SF3B2 TDRKH SDHC FMNL2 UQCRC1 MAP3K5 UBE2V1 CHRNA9 GCH1 TRAF3 PELO DDX21 CROCC WWOX FAM32A RASSF8 GLUL SNW1 CAMK2D RPS21 CLTC GNA13 MAPKBP1 PIWIL1 CHD9 ARPC5L SRGAP1 CDKL1 DYNLT1 NUDCD3 PDIA3 ACADL EIF3M RPL17 CHAT FKBP1B CCNL1 SLMAP KCNAB2 UNC80 PFDN2 SNRPB PRKACA AGO2 MAP3K11 TNFAIP8 MAP3K4 ABCE1 DYRK1A UBE2M RPS23 CSNK2A1 GART EIF3H AFG3L2 SEC31A CSTF2 TMEM184C PRELID3B NDUFB9 GRIN1 DOC2B CLCA4 COL1A2 TAOK1 RPL26 GRIA1 FABP3 GYG2 MARK3 CEP162 YTHDC1 CFAP54 LMNA OSBPL2 SRSF6 SMDT1 GNG7 ACSS2 DYNC1I1 HNRNPDL MACO1 NPHP1 TPI1 NACA SCAPER STXBP2 PGM2 CALR NEMF CFAP52 SYT14 COX4I2 DYSF SDF2 CNOT4 AGAP3 HTR1A PCSK2 CHERP DYM HELZ APP ADH5 SRPK3 GRK6 TPGS1 KHNYN XPA FHAD1 SCAP API5 RIC1 MNS1 RUVBL1 UBXN4 SPTLC1 RPL24 EPRS1 CDC42 SLC2A3 OXCT1 DHX8 CCDC191 FKBP8 ZFAND5 RAD54L2 GRIN3A TSPAN9 PIGP TRAF2 QDPR SYNGR2 RPS4Y1 XRRA1 TUBA1C CCNY SKI APAF1 ACTR10 FAF1 DTYMK GNAL RNF31 RAPGEF4 GGT1 YTHDF2 UBE2D2 RPL37A ABCC2 NNT DIP2C RSPH3 BBS7 CDK11B PCDH11Y ANK2 CREBBP HNRNPD GTF2A2 MIMS1 MCU PPM1A HEXB GLG1 MARCHF5 RPL9 USP7 LCMT2 GCC2 CFAP43 PBRM1 P2RX4 HSPA5 TM9SF4 UBE2B UBE4A SF3A3 DAD1 COTL1 SYN2 IPO7 SCGN DNAAF4 EIF4G1 DAGLB FERMT2 AGAP1 GRAMD1A DDC NEK8 MFAP1 SEPHS1 FLOT1 CD151 ADA C2CD3 FARS2 MAT2A SETMAR SEC13 RUNDC1 DNAJC11 P4HB ALDH6A1 DLG2 RALGAPA1 KDELR2 NAV2 FLOT2 DRC4 COL5A2 DYNLT5 OGDHL ASF1B GFM1 WDR83OS EFCAB6 HSP90B1 UBE2G2 PSMB1 MT-ND5 NCAPD2 TAGLN3 SCAMP1 AKAP17A RBM10 ZNF333 LRRFIP2 RGS5 PRXL2B RPS13 ARIH2 RPL18A DPYSL3 PRKG1 RPL3 KIF26A ACTG1 HSP90AA1 NUDC AK9 DDX23 PARP3 BTF3 L2HGDH NALCN ISCU CDV3 LRRC45 LRWD1 LRBA CIMAP1A RPL36 SMARCD1 NDUFA8 TLN1 MORN3 TMBIM1 RPL30 SGTB AHCY NSF CLIC1 SMC3 MAPK10 NEDD8 UPF3B TSGA10 KCNMA1 AK7 NDUFB8 CLIC4 RPL36A ERH KCNH3 HNRNPF PKN2 PPP1CA LRRC27 CAV3 RPGRIP1L RP2 MRC2 ANAPC4 SNRPF TRPM3 UTP14A HSPA4L GOT1 CTNNBL1 MIF RBM25 DOHH GPI RPS2 MSI1 MAP4K5 RPS14 TUBA1A CETN1 CCNQ DRC11 CEP43 MAN2C1 SLC16A12 CHAC1 APMAP HERC2 CLTA LYPLA1 VBP1 MPPED1 IGFALS DYNC2H1 TRAF5 PTPRJ RMDN1 MIIP SUZ12 ZMPSTE24 NEDD4L MAGOHB PPIB ABCG2 TENT4A TRPM7 GLUD1 SAXO2 SRSF4 KHDRBS2 EFCAB5 SEPTIN4 CAPZA2 PFDN4 CHMP2A RAB11A MORF4L1 PICK1 LSM14A MYO6 MT-ND2 CLUH TOMM70 BARHL2 SCLT1 WDFY3 PAN3 RUNX1 RPS6KB1 CDIP1 EIF1AX UNC13B SAP18 RPL11 RPS20 CCDC112 STRIP1 STXBP1 SYMPK ZDHHC2 USP2 KDM5D UBB CAPN9 CCDC83 RASSF1 DNAJC3 XIRP2 CC2D2A BAK1 SLC40A1 CCT6A MYCBP HERPUD1 PKD2L1 EIF5AL1 ENPP4 CCDC63 MBLAC1 TMED4 SGSM1 COPZ1 HMGB2 PCDHA11 PLEKHM3 SNAP25 GPX4 MVP ARPP19 PGK1 DYNLRB2 ZMYM2 IFT140 SRP68 DCP1A TMEM14C LBR DCTN1 TDRD9 AGBL2 BRAP EPC1 TRAPPC11 NDUFA9 RPS7 DNAI1 MPP2 NOS1AP MAP3K2 SLC12A5 CCT5 CASK CUX1 CISD2 DCC RPL13 SLC46A3 RPS3 KMT2C DNALI1 MYOF HSPE1 EIF1B RSPH14 RBM22 TTC38 KIF19 HK2 FXR2 IFT122 CELF2 BAP1 NSA2 TRAM1 ACADVL CEP89 CELF5 USP5 GABARAP SPG7 RMND1 INO80 ATP10B CPPED1 TBC1D13 POR TSTD1 SDHB EFHC1 CIMAP2 EDF1 RUSF1 PIGT SYNE1 PPIG BUD31 SEC11C EIF3C ENPP6 BRF1 EIF3D NDUFS1 RPS3A CNTN2 GPD1 GFPT2 ELOVL3 LARP1 CALU SLU7 DNAJC7 EIF4G2 EEF1G EIF4A3 KIFAP3 NOP56 SPAST RPL18 HMG20A LTA4H USP14 CA13 YBX3 EIF2S3 DSCAM SRPRB RPN1 RPL7A PPAT SARAF SUGP1 SMARCA1 RBM8A ATP5MC2 SUPT16H LSM1 PDCD11 TARDBP TRAF4 PCSK1 STT3A PSENEN THOC1 CDC37 VPS29 RAC1 FGFR4 ETFB ZC2HC1A KDM1A DPY30 MAP3K7 ST13 CFAP70 MIEN1 CNOT1 NDUFA13 ZNF207 CLASRP WAPL ILKAP ACAT1 MYO7A EIF5B KDM1B SERP2 UQCC1 TMEM50B SLC30A9 PSMC5 UNG FBXW11 DBNL CACNA2D2 MDH2 PSMD2 RPS6KB2 CFAP206 OPLAH CAMSAP2 RYK PHACTR4 CDC5L MRC1 MRPS16 DAXX SART1 MORN1 SPEF2 VWA5A SPAG17 POLA1 WSB1 CFAP161 RBM39 SUCLA2 UBE2G1 PTK7 TRA2B OSBP2 HSPG2 PPP4R3A DHX38 NDUFB5 ANKRD44 H4C1 AP2M1 SF1 WASL PKD2 PRKCI VCP ACTR3 HECTD1 TPT1 IFT172 NUB1 GRN SUPT6H SNX32 TM2D1 OMA1 TEKT2 ITGA8 RPL35A LIN37 SMYD1 U2SURP DIRAS2 PDE2A NUDCD1 PRKCSH TMED7 TRPM2 ASH1L CEP290 PRDX3 YME1L1 STIP1 ATP10A CPE PCK1 ZMYND11 MYL6B HTT RCN2 MT-ND4 COG5 COA6 ARL8B SLC15A2 ZRSR2 NEK1 LEMD3 PPFIA1 NFAT5 IFT20 SMARCC2 CNOT6 HNRNPA2B1 CHD2 CFAP298 APEH RBBP7 ZNFX1 ACE RPL22 LARS1 DYNC1H1 RPL31 RSPH1 MYO1E DGKQ DPYSL2 EWSR1 CCT7 RPS19 DENND5B PAPSS2 VPS13C ATP5PO STK3 BBS2 EMC3 EGFLAM PAFAH1B1 CYLD ABCA1 SND1 SRPRA BKGD AGO1 DPP6 PRP4K RTN1 HPCAL1 TTLL9 SPAG1 ACSL3 SMARCA5 POLR2A COPB2 CHORDC1 ZRANB2 TSFM CEP131 DNAI2 NR6A1 FTSJ3 CCT4 CTPS1 RAN AQR CRKL SELENOW YPEL5 RPS5 CNBP TIGD6 EPB41 DESI2 TPM3 NIPBL ALDH2 HSPA8 NUCB1 POLR2B USP6NL PPFIBP1 CSDE1 E2F4 SYK SENP7 ITGB1 IRF2BPL RIPOR2 RCN1 FKBP2 SDCBP CFAP184 COPS3 BANF1 WDR86 CAP1 MBD3 RAD21 NAP1L1 PTPRN2 PIK3C3 SPMIP5 RIBC2 NUP210 PGLYRP2 CDC42BPA SPCS1 NUBP2 DHX9 CXorf58 STUM PSMD14 SOAT1 PARVB PRPF38A SRM DNAH7 SSR2 TIGD1 SEPTIN7 SSR1 SF3A1 CFAP46 PAK3 LETM1 PPP2R2A LRRC47 PDCD4 UBE2Z ADSL STOM TH PRDX5 MAPK11 LMF2 GRIK2 RPS8 DNAAF3 RASGRF1 CTR9 XRCC5 TEX2 DDX17 SIDT1 GCN1 GNAQ KIF1A ATP6V1B2 TPR LZTFL1 MECOM ELAPOR2 GPCPD1 UCHL5 VDAC2 PRSS12 MT-CO1 PKM ARHGDIA RBCK1 DNAJB13 COPS7B SLC4A10 PBX3 ROR1 IVNS1ABP RECQL5 CFAP157 AK5 NAA20 DNAH10 MAN2A1 PNKP ENO1 ZNF226 TECR ATIC MICOS10 PPP2R1A INPP5A SMYD5 KLKB1 EMC1 DDX39B TMEM107 GAR1 CCNG2 NDUFS5 SMG6 XRN2 FAF2 DDX1 CDK12 TSPAN11 ACTR2 PLOD1 GTPBP1 SYT11 SLC6A2 RTF1 HUWE1 CFL1 RAB28 RAD50 ASNSD1 PSMD1 STK36 TBC1D30 CCDC93 PARP2 DYNC2I1 ATP8A1 DICER1 GSTM4 AHCYL2 CTSD ACSL4 TSPOAP1 OXA1L KPNA4 WNK1 NISCH NFIX TXNDC11 CLINT1 CACNA1H DNAH3 CCDC170 RIIAD1 MSI2 NAA40 PABPC4 RBM18 CATIP IWS1 TEKT1 TMED10 CSNK2B DNAJC1 COL11A1 MGST3 SRP72 SOX2 AP3D1 PGRMC2 TUFM KIF6 CTTN ZFR CFAP251 ATP6V1E1 DMD RPSA RPS28 NUP205 FKBP15 PRPF38B SNRNP200 MSH4 DPH7 CNTNAP2 RBBP5 AK2 NOSTRIN NCOA5 SYDE2 MYEF2 PHF7 LMO1 TOP2A LIN7B TSPAN6 RSPH6A CCDC146 KMT5A PA2G4 PI16 CREB3L1 FHIP1A UBR3 HMCN1 EXOC1 STK38L GCC1 UBL5 CYFIP2 SF3B1 ATP6V0B CUL3 TENT5D BAZ1B VPS28 ADD1 U2AF2 SLC25A30 SF3B6 NUP50 RPL23 NFX1 SAR1A TKT SCX NF1 MCM6 MT-CO2 GPATCH1 TCHP CASZ1 OGFR TRMT1L TOGARAM1 SPTAN1 SF3B3 DLD SDAD1 ALDH3B1 LARP1B PHTF2 ARCN1 KIF5B CLSTN2 TXN VDAC1 CAV1 NDUFA12 PCCA PPFIA2 LIN54 HDAC2 KHSRP LRP4 DYNLT4 CFAP44 VWA3A CS NOP10 RPL39 UBR5 GPC4 REV1 SYAP1 TPM1 MACF1 DNAJC2 RPS25 HNRNPUL1 DDX4 CNTRL TIMCC ALG1 AGO3 CCN2 EIF5A COPS2 H3-3A DPYSL5 RYR2 HYPK H2AC20 SLC6A5 MANF ENKUR CEP83 MRPS9 RAB3C RHOA ACTN1 SYT1 RPS15 AP1S2 DDOST PRKDC PDS5B PHKB SMARCA4 CBX3 MEIG1 PPEF1 STIM1 TTN CC2D1A FYN ZGPAT ZBED8 RPL8 PRPF8 TMEM258 CNNM2 SKP1 EPB41L2 MAP3K3 CCT2 WDR46 UBE2I PGM1 CCDC81 RSRC2 CLIP1 NOTCH2 TOP1 DNAH5 GNG12 UBR4 PSMC4 C1orf50 AARS1 PCDH1 RAB1A PRPF6 IKBKE LIMS1 XBP1 TRIP11 SOD2 TRPA1 KIF3A MROH1 DST H2AC1 VMP1 SNX27 TIA1 ACSS3 RPL29 COPS6 HEATR5B WDR81 METTL25 AFG1L SDSL ABCB4 NUDT9 KIF27 COQ5 DOCK9 GLRA3 RRS1 GLRA2 DNAH1 CANX CABCOCO1 COL24A1 SET PCK2 CLPX RPLP1 TOMM20 DNAJC25 CAPN3 SFI1 PTBP1 DAPK1 ZNF346 PYGM NPEPPS UBE2L3 DNAJA3 GAPDH CD63 PC NME1 SUPT5H PACRG GABRB3 IQUB MTSS2 EIF3F ZC3H12C NUCLEOLIN LOXHD1 PAK1 TBCA TRPC6 CCNT2 SSR3 STXBP5 BTBD10 RILPL1 ARHGAP8 MYL12B HCN1 CNGA3 ODAD4 RPL27 METAP2 UNC5B STRN DYNLL1 CRYL1 KIAA0513 ERCC6 POU3F4 CAPRIN1 FGFR1OP2 DCDC2 CACYBP UBA1 CBL PIBF1 NDUFAF3 TOB2 ZNF878 PITPNA ARFGAP2 TRAP1 PRMT8 MRPL12 CDK5R1 ASL RPL12 BBOF1 GPR107 SLC30A2 RBSN RPS16 TEP1 HSBP1 COASY BCL2L1 MYH11 CFAP210 TBC1D31 SRSF1 STK10 DNAH9 CIMIP1 SUGT1 SIN3A FNDC3A CHMP5 NCSTN LTN1 PTPRS FZD5 CHD6 MYL1 FAU TRPT1 SYP ANKRD17 KCNH7 MYL9 ITGA5 NAA15 AP2A2 NDUFV1 SLC39A7 UQCRFS1 ODC1 KDM3A CHRNA5 WDR47 RIGI FAT1 KRTCAP2 RAB2A EPS15L1 RPL27A SF3A2 TUT7 ZRANB1 MORC2 MFN2 MRPS5 SRGAP3 RAB11FIP3 DUSP10 MDH1 PRDX2 EIF3B MAEA ATG3 EIF3I SVIL ARHGAP15 TLE3 PLK1 DZANK1 CNOT7 MYO15A QKI SMC1A NRXN1 SPCS2 TAF1 FZD4 MTRFR HNRNPL COL11A2 IPO5 VANGL1 IDH2 SLC38A11 STOML3 FAM221A CLK4 CORO1C OSBPL9 BEST2 PKD1L2 TRIP12 PTPN4 PSMD13 PNN RPL5 LONP1 RAB39B CFAP57 WDR49 YIPF3 ZDHHC3 NPR1 DPP3 CACTIN SSRP1 TRAF6 UNC50 RABGAP1L CADPS SDHD MCC CERS2 DTNA MSN ASPSCR1 ERBB4 ALKBH3 FCHSD2 U2AF1 UBAC1 ARFGEF2 HADHA GNAS MARK2 PSMB4 ME1 CSK CHRNA4 NEO1 CFAP276 PSMB7 PSMD4 ENY2 EDC4 CDC50A OTOF SLC9B2 ABCC1 SETD2 DHX58 NVL DRC2 MRPS35 ERC1 KDM2B PCDHB10 ATP5MG PSMD12 INPP5F PGD VPS45 CCDC57 TEX9 NCOR1 ATP5F1B MDN1 RPL21 GLIPR2 HIP1 CFAP107 CACNA2D3 DDX5 GRPEL1 FBN2 PRMT1 TMPRSS2 RAF1 DOT1L FRYL XRN1 GNB4 EGR1 BBS1 PRKAR2A LUC7L TPRG1 IFT74 ARF5 AP3B2 KRR1 SMAD3 SNRPD2 CBX1 DDX3X HSPA9 RSPH4A RRM1 GLIPR1L1 DBI PURA FABP7 IFT57 RPL6 PELI2 SELENOT APBA1 EXOC3 MCM5 LENG8 CAPSL HSD17B10 CD9 PCDH9 POLR2K MTA3 YBX2 RBPMS CFAP69 GLIPR1 COPA ATAD3B SEC24C PNPLA7 SLC25A12 TXNRD1 SRCAP SPEN SELENOF CLK2 SSNA1 DDX46 PGBD3 HPGDS GCLM UQCRQ PPP1R12B MNAT1 HYDIN MLX NARS1 PTPN23 PI4KA FTH1 KIF17 DAZAP1 EXOSC7 RNF123 ATP6V1G2 CPSF3 RPL23A CCDC124 LUC7L3 HDLBP NOMO2 SNRPC PPP2CA NTMT1 CFAP91 TXNRD2 RNASEH1 TPD52L2 SEC61B RPS15A CDK18 RBBP6 DNAJA4 GDI1 PTRH2 YWHAE GK CTNNB1 MRPL17 RAC2 CCAR1 VPS4A SORT1 SPCS3 SCO1 EIF4G3 HSF1 RAB8A SEL1L EIF4E1B DNAI4 RSPH9 SMC4 SEPTIN11 ODAD3 CBFB SLC30A6 CCDC39 EIF4H EPN2 EIF3A ADCY9 GTF2B SFSWAP ERLIN2 GPC6 PLCE1 ATP9B MYG1 RPS12 PROX1 CFAP58 TRIO CYC1 CCNK BTRC BCL7A DLAT DNAH6 NCLN RERE LAMA1 PSMD3 NME8 DUSP14 RPLP2 THOC2 RPLP0 KIF3B CCDC33 ELMO2 EIF3K LRRCC1 LRRC59 GHITM INTS6L PHB1 ONECUT1 CEP135 DMXL1 CHMP4A FAM120B BRD3 TNIK SRRT EEF1B2 DDX6 CASP7 OLA1 TMPRSS9 CHMP3 DNAJA1 BBS5 FRG1 CFAP100 RPS10 FAM227B RUVBL2 ROPN1L CWC15 RPL28 HMGB1 FTCD RARS1 CLSTN1 PDIA5 NDUFS4 SLC60A1 MRPS25 RPL13A TXNDC9 TXLNA FKBP4 CLPTM1 AK1 EXD2 MYCBP2 AMD1 LZIC RPS17 RPL38 GRIK3 SLC12A9 RBX1 NIPSNAP1 PRKAR1B FLACC1 MRAS STK4 COL4A1 KIF15 PLCB4 ADARB2 RBM4 CFAP65 HM13 PSMA4 DRC7 TRA2A SNTB1 GATM RPS9 ECE2 AP1M1 NKX2-4 KDM6A GPATCH4 KARS1 LRRC4B ADAM10 NCAPH PSD3 MEIS2 MED19 RALA UBA52 BIRC6 TENM2 MTHFD1 RAP1B LIN9 CCDC40 VPS35 CHD4 PIM1 GTF3C5 DRC10 SNRNP70 CBR1 TMEM222 IMPDH1 ITSN1 ETF1 SARNP ACTB AQP4 PLAC8L1 GNAO1 VAPA ATP5F1A RPL7 POGK QPRT UFC1 LASP1 PPP3R1 KAT5 SEC61G A2ML1 NME2 CPNE5 DAB2IP EIF3E DOCK1 CYCS TSPAN17 EXO1 NEK7 SF3B5 ANK3 RAD23A EEF1A1 PCYT2 GTPBP4 POLG FSIP1 CELSR1 CPOX PRPF19 POLH SDHA ESD GOT2 TEKT4 METTL14 FSCN1 RPL19 ARF1 SPAG16 TAOK2 SPTBN1 TOMM40 TEKT3 COX5A SHANK3 DNAJC8 MAPRE1 SAXO4 SRSF10 RACK1 TMEM129 ATP1A1 RCC1 MIB1 TP63 DNLZ RPN2 ZNRD2 EIF5 EML1 DHRS12 EPB41L3 FGFR2 WDR70 RAB7A SLC35E1 EMC10 TUSC3 CALM2 POLRMT SBF2 HELZ2 ERP29 LDB1 AFDN YIF1B RECQL ADAM23 CFAP61 MFN1 FLI1 ELOB RANBP10 COPB1 SNRPD3 CSNK1A1 HSPD1 PRKCA COQ2 YWHAZ CYB5A PCCB CKAP5 KLC2 DNA2 CCDC88A INSR PCDH11X UBE2N SMARCB1 SNX2 SPON1 TRHDE ARL16 ILK RIMS2 BRD7 VWA3B OGT TUBB4B ACAD9 DIP2A NUDT18 CFAP45 MADD ABLIM1 SART3 UCHL3 MOV10L1 PFDN6 ARHGAP21 DNM1 NAPEPLD C1QTNF3 GANAB EFHC2 DVL2 BPTF ACAA2 RPS11 FAM135A RSBN1L CFDP1 RNF40 NDRG1 MPDZ DRC1 ATP2B3 SMARCAD1 DYNLT2B TCP1 RPL32 BMS1 ABHD18 CFAP53 DUS2 CACNB1 ATP6V0C AAMDC
